Paper: PMC8786390
Gene lists read by software from the paper's tables and supplementary files (Rummagene). Names were converted to human gene symbols, whatever the organism studied; row order is not kept.

Column: pgpm-15-29.nxml--Gene
Caption: in Supplementary Table 6. We found a significant independent association between ABCA1 and IPA (**Table 4**)  The Combined Effect of Rare and Common Variants in GenesSLCO1B1CYP3A4UGT2B7SLC14A2ABCA1N6AMT1ADORA2A
Genes (7): ABCA1, HEMK2, CYP3A4, SLC14A2, UGT2B7, SLCO1B1, ADORA2A
